Paper: PMC7566044
Source: Rummagene, which extracts columns of genes from supplementary tables. Genes are given as human symbols even where the study used another organism, and not in the table's order.

Column: Table_1.XLS-STIP1_BiFC_PPI_analysis_result-Symbol
Caption: Click here for additional data file
Genes (497): ABCC11, ABHD14B, ABHD16A, ACBD6, ACSL4, ACSS1, ACTN4, ACTR2, ACY1, ADIRF, ADISSP, ADTRP, AGO2, AGPAT1, AHSP, AIF1L, AK1, AKAP17A, AKAP19, AKT1S1, ALKBH8, AMPD2, ANKRD1, ANKRD39, ANXA13, ANXA6, ANXA8L1, AP2B1, APLN, APOA2, APOC2, ARFIP2, ARHGEF39, ARL14, ARL6IP4, ARL8A, ARNT2, ARPP21, ARSG, ASB8, ASS1, ATP6V0A1, BCL2A1, BCL7C, BORCS7, BRAT1, C12orf57, C1orf116, C5orf46, C8orf76, CABP4, CACNG6, CALM1, CALM2, CALML5, CAMK1D, CBS, CCDC134, CCDC42, CCDC43, CCL19, CCND2, CD69, CDCA5, CDCA7L, CDK16, CDK2AP1, CDK5, CDO1, CFAP74, CFL2, CHMP6, CKB, CLCN2, CLDN12, CLDN3, CLTB, CNN3, CNP, COA3, COLGALT2, COMT, COPS3, COQ8B, CORO1B, COTL1, COX5A, CPNE1, CRABP1, CRIP2, CRISP2, CRYBA1, CRYBA2, CRYZ, CSNK2B, CUL4A, CXCL10, CXCL6, CYB5A, CYBC1, DAZ1, DAZ2, DAZ3, DAZ4, DCBLD2, DCDC2, DCTD, DCX, DDIT4, DEFA1, DEFA3, DEFA5, DEFA6, DEPDC1B, DEPP1, DGCR8, DGKA, DHRS13, DIO3, DLK1, DMAC2L, DOK3, DPEP1, DPYSL2, DRAM1, DSTN, DUS3L, DYDC2, ECE2, EEF1AKMT3, EEF1B2, EEF2, EIF2A, EIF4A2, EIF4G2, EMC4, ENO1, ENY2, EPM2A, ERAL1, ERC1, ERP44, ESM1, FABP1, FABP6, FABP7, FAM120A, FAM167B, FAM86B1, FCGR3A, FCGR3B, FERRY3, FLOT2, FRMD6, FRMPD2, FTL, FXYD5, FXYD7, FZD7, GAPDH, GEMIN6, GINS3, GINS4, GK5, GLIS3, GLO1, GLOD4, GLTP, GNA11, GNG12, GNG4, GNG7, GNGT2, GNMT, GNPDA1, GPR108, GPX1, GSPT2, GSTO1, GSTT1, GSTZ1, GUCA1A, H2BC11, H4C15, H4C5, HAGH, HAS3, HDHD2, HEBP2, HECTD3, HEPH, HERPUD1, HIGD1A, HLA-DQA1, HMGB2, HMGN2, HOGA1, HPCAL1, HPRT1, HS3ST1, HSPA8, HSPB7, HSPBP1, IER3IP1, IGF1R, IL20RB, IL37, IMPA1, INS, INTS11, IQCF1, IRF2BP1, ITM2A, ITM2B, ITPA, IZUMO2, IZUMO4, JOSD1, KIAA0319L, KIF19, KLHL2, KLK6, KLRD1, KLRG1, KRT5, KRT8, LAPTM4A, LARP1, LASP1, LGALS1, LGALSL, LIMS2, LNPK, LOXL4, LRRC20, LRRC61, LSM2, LST1, LXN, LYG1, MAD2L1, MAF1, MARCKSL1, MB, MBD4, MDP1, METTL17, MGMT, MGST3, MIGA2, MLLT11, MOB1B, MR1, MRFAP1L1, MRPL28, MRPS35, MRPS6, MRPS7, MT1A, MT1B, MT1E, MT1F, MT1M, MT1X, MT2A, MT3, MTHFS, MUSTN1, MYCBP, MYEF2, MYL10, MYL6, MYL6B, MYOT, NCALD, NDUFA7, NECAB1, NF2, NFIL3, NIFK, NIPAL3, NME1, NME3, NME6, NMI, NNAT, NRG4, NRP2, NTF4, NUCB1, NUDCD2, NUDT10, NUDT11, NUDT3, NUP160, PAGE4, PAK4, PAPSS1, PCNX4, PCP4L1, PDCD5, PDCD6, PDGFB, PDRG1, PEPD, PES1, PEX5, PGAM2, PHPT1, PHYHIP, PHYKPL, PIERCE1, PIP4K2A, PIP4K2B, PISD, PKIG, PLA2G4D, PLAC8, PLCB2, PLEKHH2, PLIN3, PLN, PMVK, PNN, POLR2L, PORCN, PPCS, PPIC, PPIH, PPIL1, PPP1R1A, PPP1R1B, PPP4R2, PRCP, PRDX1, PRKCH, PROS1, PRPF38A, PRR15, PRTFDC1, PSD4, PSMA2, PSMD10, PSME2, PTMS, PTPMT1, QDPR, RAB27B, RAB33A, RAB37, RAB38, RAB39B, RAB3D, RABL2A, RABL2B, RAC2, RAC3, RBBP9, RBCK1, RBIS, RBM12B, REC8, REEP4, RERG, RHOXF2, RIMS3, RND2, RNF182, ROPN1L, RPE, RPL12, RPL15, RPL9, RPS25, RPS27A, RRP1, RSU1, RTN1, RTN2, RTN3, S100A10, S100A11, S100A13, S100A16, S100A8, S100B, S100P, SAA1, SAR1B, SAT2, SAXO1, SCAF1, SCAPER, SDF2, SF3B3, SFT2D2, SGTB, SH3BGRL2, SH3GL2, SIGLECL1, SINHCAF, SIRPD, SLC19A2, SLC22A6, SLC25A41, SLC35F6, SLC39A11, SLC46A3, SLC4A8, SLC50A1, SLC5A11, SLC7A11, SLK, SMCO4, SMG7, SMPX, SMTN, SMYD3, SNCG, SNF8, SNX20, SNX9, SOAT1, SOD1, SPDEF, SPHK2, SPTSSA, SRP9, SRPX, SRRT, SRSF2, STARD7, STIP1, STK32A, STK4, SULT1A1, SULT1A2, SULT1A3, SULT1C2, SUMO2, SUSD3, SVBP, SYT3, TAGLN, TAL2, TBC1D22A, TBCB, TCIM, TCN2, TFPI, THOP1, THTPA, TIFA, TIMM10, TMEM126B, TMEM176A, TMEM61, TMEM64, TMSB10, TMSB4X, TMSB4Y, TMT1B, TMUB2, TPD52L3, TRAPPC2L, TRIM9, TRNAU1AP, TRNT1, TSEN15, TSPAN32, TSPAN9, TSTD2, TTC19, TUBB, TUBB2A, TUBB4B, TYK2, UBE2E3, UBL5, UCHL3, UCK2, UPK1A, UPP1, UQCC1, UQCRQ, VIP, XAGE2, XPO1, XTBD1, YIPF4, YY1AP1, ZCCHC14, ZCRB1, ZNF22, ZNF273, ZSCAN2, ZSCAN32
